Paper: PMC4404573
Gene lists read by software from the paper's tables and supplementary files (Rummagene). Names were converted to human gene symbols, whatever the organism studied; row order is not kept.

Column: 12864_2015_Article_1504.pdf-8-Unnamed_1
Genes (12): ATRX BARD1 BRCA1 MRE11 MSH2 MSH6 PARP1 PARP2 RAD51 RAD51C SYN2 XRCC3
